Source: Rummagene, which extracts columns of genes from supplementary tables. Genes are given as human symbols even where the study used another organism, and not in the table's order.

Genes (10): AP3B1, AP3D1, BLOC1S3, BLOC1S6, DTNBP1, HPS1, HPS3, HPS4, HPS5, HPS6
Column: v1.xml-Table_I-Gene

Paper: PMC8336198
